Paper: PMC10834572
Source: Rummagene, which extracts columns of genes from supplementary tables. Genes are given as human symbols even where the study used another organism, and not in the table's order.

Column: 11060_2023_Article_4541.nxml-Table_2-Target_s
Genes (16): TRPA1, YAP1, PKM, HPSE, GRIA3, EPB41L5, KISS1, NFYA, MTSS1, PDPK1, SOX5, MAZ, CDH1, HSF2, TJP1, HOXC8
